Paper: PMC9170603
Gene lists read by software from the paper's tables and supplementary files (Rummagene). Names were converted to human gene symbols, whatever the organism studied; row order is not kept.

Column: main.nxml--Direct_target_of_miRNA
Caption: some cancers and more comprehensively in blood malignancies in two separate tables (Table 1, **Table 2**)  The hematological malignancies that is affected by miRNA in relation with STAT3IL9repressor genes, such as PIAS3 and PDCD4 and PTENIL6RHuR proteinIL6STAT3SOCS6miR-23a, -27a and -24 synergistically target the members of gp130/JAK1/STAT3 signaling pathwayP21/STAT3
Genes (5): IL6, IL6R, SOCS6, STAT3, IL9
